Source: Rummagene, which extracts columns of genes from supplementary tables. Genes are given as human symbols even where the study used another organism, and not in the table's order.

Genes (48): IRF8 KLF9 RGS1 CEBPB RASD1 CHST3 SRGN CX3CR1 HERPUD1 JUN BTG2 TIPARP FOXQ1 HES5 APOLD1 CDKN1A ZFP36 DDIT4 MT1X PDK4 SOX18 ADAD2 GADD45B TIMP1 BCL6 TSC22D3 GADD45A EGR1 GADD45G CEBPD ANXA1 FOSB APOC1 ZBTB16 CLDN5 CAVIN2 FKBP5 EMP1 KLF2 RHOB NFKBIA CCN2 CD74 ADM SST SPP1 DUSP1 GPX1
Column: 12974_2023_2837_MOESM1_ESM.xls-Table_S1-id
Caption: IRGcluster B groups and found that only 7 IRGs (BST2, BTG2, CCL5, ICAM4, OSM, RGS**1**)  Additional file 1: Table S1. Differentially expressed genes in the IRGcluster A group and IRGcluster B group

Paper: PMC10294353
